Paper: PMC10262933
Source: Rummagene, which extracts columns of genes from supplementary tables. Genes are given as human symbols even where the study used another organism, and not in the table's order.

Column: 41467_2023_39147_MOESM1_ESM.pdf-11-Unnamed_0
Caption: A Shared and unique mutations in the S proteins of SARS-CoV-2 Omicron variants BA.**1**  Supplementary Information File
Genes (6): CCL5, IFNG, TNF, IL6, ISG15, CCL2
